Paper: PMC5755453
Source: Rummagene, which extracts columns of genes from supplementary tables. Genes are given as human symbols even where the study used another organism, and not in the table's order.

Column: 12865_2017_238_MOESM6_ESM.xlsx-Hub_genes-Unnamed_1
Caption: in the “green”, “blue”, “light yellow” and “saddle brown” modules. Of these transcripts, 44%, 3**6**  Over-represented GO/Pathway terms in the “green”, “saddle brown”, “light yellow” and “blue” module hub genes. (XLSX 43 kb)
Genes (304): ATP13A1, GSPT1, KIF1C, ELN, PPP2R2B, CIDEB, LDB3, ECI1, POLR2B, GLRX5, PLCB1, TONSL, RBM26, GRK6, ASPDH, ATP6V1G1, MTTP, PSMD6, NOL6, UTP11, NOL10, RGR, PINK1, SF3A3, FARSB, PRPF18, NBN, RBM17, LENG1, NAB2, YARS1, TNFRSF12A, DPH5, IMPDH2, PLPPR2, ALDOB, TRIB2, GPALPP1, BZW2, RPS9, CCT8, GRB10, GPATCH8, RRP15, CCDC59, POLR1A, CCT7, OSBPL5, DCAF11, RPL7L1, DDX50, DDX39A, RRP12, HACL1, CMKLR2, SLCO1A2, FAF2, IRF6, QPRT, PLEKHH1, KCNF1, AQP7, METTL1, MAP2, EIF3J, POLR1G, MRPL1, GNA14, TBCEL, SNRPF, ENO4, SEC31A, KIF5C, UTP3, CLP1, CACNA1G, P2RY6, STAT3, GRWD1, ABT1, OSGEPL1, WWC1, CSTF2T, COLGALT2, MACROH2A1, ZNF746, EIF4G2, TUT1, HNRNPU, B4GALNT1, MAT1A, MTERF3, DIO1, TRIP12, METTL9, ALDH4A1, TSR1, DBP, PRORP, GSK3A, DDX18, FUOM, ETNPPL, PCDH19, DARS2, AQR, WDR77, STARD10, SEC31B, NMT1, GHR, STBD1, EIF2AK4, EPS15L1, PDCD6, ESRRA, HOXC5, MIB2, NAT10, FGF12, GH1, PTRH2, MRPL23, PAICS, DUS3L, MRPS35, BCAS1, HNRNPC, NOP16, IDUA, SLC35E2B, SLC35A2, EIF3CL, RABGGTB, CCT6A, NGDN, RIOK1, AZI2, SUPT5H, SMPD3, MTPAP, ADTRP, DDX27, RBM4, PIK3C2G, TBP, ABCB8, ZNF177, DAP3, AP3D1, SPAG6, BCO2, BOP1, CST6, TFG, PIPOX, TTC39C, KLC4, EIF3A, GNL2, ME1, HCCS, AARS1, NOC2L, KMT2C, NAA15, NPB, RTN2, ADH1C, GAS2, CHRNA7, FBN3, FGF13, PTPN2, ACBD5, SYNCRIP, NDOR1, LZTS1, DNAJA1, SLC30A2, TUBB1, DDX23, TOX2, ANXA2, UBE2D3, AP4B1, NEMF, WDR3, PGM1, IRAK4, GLYAT, HGD, NUCLEOLIN, UGT2A3, HAO1, NKIRAS2, SEH1L, RGS9BP, TESC, RDH10, BPNT2, PRPF38A, USP6NL, LRRC3, SYS1, OXT, RNMT, GCGR, METTL25B, NOB1, MBOAT2, PDSS1, AIFM2, NUDCD1, VPS50, VGLL1, SMAD3, UNC13D, TMEM131, ACOX3, ACAN, PTGR1, IL17RC, HSP90AA1, DAPK3, HCRT, SLC5A1, RBM8A, ADH6, GPRC5A, DUSP26, SLC2A4RG, HAO2, C8G, MRPL20, SCRN2, IQSEC1, SARAF, COLEC11, CRNKL1, LHFPL6, VPS28, ADAM9, DOCK6, PINX1, VARS1, ALDH7A1, PRPF40B, ZDHHC1, ETNK2, LECT2, PEX1, NHERF2, TKFC, SMN1, SLC35E1, RRP7A, NES, QDPR, MGST3, MDP1, SAE1, FGFRL1, ZYX, MRM3, SEC63, MRPS31, GTF2A2, CLIC2, PLS1, MORC4, LYST, STK3, HSPA9, NUTF2, CCT2, PPA1, TSN, G6PC1, MFSD8, IRAK1, FAM3A, TMEM125, PPP1R13B, ELOC, XRN2, WDR26, PLLP, ROBO1, ENPEP, SPG7, KLB, RNF14, USP16, DENND2D, B3GALT4, MTCH2, NUP160, ARF6, GEMIN8, PCCA, NUDT14, RAP2B, SPON2

Column: 12865_2017_238_MOESM7_ESM.xlsx-Sheet1-potential_annotation_for_unknown_genes_based_opon_colosest_network_neighbours
Caption: to a given gene analysis and functional uniformity among their associated genes (Additional file **7**)  Functional enrichment analysis of close neighbors (TOM > 0. 1) of 85 un-annotated genes in the network. (XLSX 50 kb)
Genes (54): PLEKHO2, KHDC4, FAM149B1, GTPBP6, CD55, RTF2, EIF3CL, TRIM5, SLX9, CIBAR1, DESI2, ADGRE1, IGK, FASTKD5, WDR76, SYNRG, PMAIP1, METTL22, SZRD1, FANCG, RPAP3, ST13, ANKRD28, SS18L2, EPSTI1, COA7, CCDC82, CMTR2, LRRC28, PKM, PITHD1, FAM216A, ATOSA, EXOSC6, ITGAX, SLAIN1, TMEM140, METTL6, IFI44, MAGIX, PSME3IP1, BRK1, SLC35E2B, TBCEL, TSSC4, N4BP2L1, IER5, NAA40, FCGR3A, MICU3, CHCHD10, DYNLT2B, PLEKHA4, CEP112
